Paper: PMC7836642
Source: Rummagene, which extracts columns of genes from supplementary tables. Genes are given as human symbols even where the study used another organism, and not in the table's order.

Column: 00254-2020.nxml--Gene
Caption: and those downregulated were; COX7A1, HEATR6, SPINK7, ATP12A, PROSP, MUC15, SPRR3, CALB1, SBSN, KRT13 (**table 1**)  Top 10 upregulated and downregulated genes in B-HBECs (P5) compared to N-HBECs (P2) ranked firstly on q-value then by fold change (q<0.01 for all)GUSBP2HAS2THY1DENND2ATOX2CSF3CPNE7ATP1A3BCL2A1KIAA1644COX7A1HEATR6SPINK7ATP12APROSPMUC15SPRR3CALB1SBSNKRT13
Genes (18): DENND2A, HEATR6, ATP12A, SPINK7, HAS2, ATP1A3, THY1, CSF3, SHISAL1, CALB1, MUC15, TOX2, CPNE7, SPRR3, BCL2A1, COX7A1, KRT13, SBSN
